Paper: PMC7387405
Source: Rummagene, which extracts columns of genes from supplementary tables. Genes are given as human symbols even where the study used another organism, and not in the table's order.

Column: Table_7.xls-Target_genes-Unnamed_5
Caption: software. In total, 895 target mRNAs were predicted against the 20 most abundant miRNAs (**Supplementary Table 7**)  The host target genes of the 20 most abundant miRNAs in PSC-ELVs. (XLSX 280 kb)  Click here for additional data file
Genes (190): ABCA1, ACSF3, ADAM11, ADAMTS14, ADGRG4, ADORA2A, AFF3, ANKDD1B, ANKZF1, AQP6, AQP7, ARFRP1, ARHGAP30, ARHGAP40, ARSA, ATP1A1, BCKDK, BUD13, C15orf62, C19orf12, CACNA2D3, CAMKV, CCDC134, CCDC61, CD47, CENPM, CEP95, CFAP65, CHRND, CLYBL, CNOT12, COL20A1, COL4A6, COL5A2, COLGALT1, CRAMP1, CRYAA, CTU1, DAB2, DCPS, DDTL, DNAH9, DYDC1, EFNA5, EP300, EPHA6, FIBIN, FLG, FLVCR1, FRMD1, GLDC, GOLGA3, GPR157, GPRIN2, HELB, HERC3, HHIPL1, HOXD3, HSPA1B, HTT, IGF2R, IGFN1, IKBKG, IL17REL, INSIG2, ISYNA1, ITSN1, KCND1, KCNG2, KHK, KMT2C, LCN10, LHFPL5, LIF, LIMCH1, LOC102724652, LONP2, LRFN2, LY6K, MAGEA12, MAGEA2, MAGEE2, MAPK10, MAPKAPK2, MAPKAPK5, MARK3, MLF2, MPLKIP, MRM3, MRPS18B, MRRF, MSANTD1, MYO1D, NECTIN2, NF2, NMRK1, NPY4R, NPY4R2, NRG2, NSFL1C, NSMAF, NUP210, NUTM2A, NUTM2E, OSBPL3, P2RY6, PARVG, PIK3R5, PODNL1, PPIE, PRICKLE2, PRMT2IP, PROSER2, PRR7, PRRG3, PRSS54, PRX, PSMD6, PSME2, PTGES2, PTGES3, PTPRN2, PZP, RAB40C, RAPGEF3, RASGRF1, RASSF2, RBM14, RNF167, RP1L1, RYR1, SCARA3, SECISBP2L, SH3GL2, SHROOM4, SLC17A6, SLC25A35, SLC35F1, SLC6A6, SLCO5A1, SNAI3, SNX29, SPAG5, SPMIP2, SSH2, SSRP1, STAG2, STAG3, STARD13, STC2, STIL, STX16, STXBP6, SUOX, SYNGAP1, SZT2, TCF7, TEPSIN, THNSL2, TIMM50, TLR1, TMEM115, TMEM151A, TMEM179, TMLHE, TNFSF14, TNR, TNRC6B, TRUB2, TSC22D4, TTC7A, TUT7, TVP23A, TXNRD2, TYSND1, UBE2D3, UNK, VIPR2, VSIG10, WDFY4, WDR27, XYLT1, ZDHHC24, ZFP14, ZGLP1, ZMYND15, ZNF395, ZNF436, ZNF555, ZNF850
